Paper: PMC12192080
Source: Rummagene, which extracts columns of genes from supplementary tables. Genes are given as human symbols even where the study used another organism, and not in the table's order.

Column: epigenomes-09-00019.nxml-Table_1-Locus; epigenomes-09-00019.nxml-Table_6-Locus
Genes (5): C7 ELOVL2 FHL2 KLF14 TRIM59
